Paper: PMC5535159
Gene lists read by software from the paper's tables and supplementary files (Rummagene). Names were converted to human gene symbols, whatever the organism studied; row order is not kept.

Column: toxins-09-00212.nxml--Metabolism_Phases; toxins-09-00212.nxml--Unnamed_11
Caption: induced a concentration-dependent effect on both SLC22A1 and SLC22A3 mRNA (1.8-fold and 2.4-fold, respectively) (**Table 1**)  Effects of PTX-2 on mRNA expression in HepaRG cells. The cells were treated with three sub-toxic doses of PTX-2 for 24 h. Rifampicin (RIF) (10 μM) and omeprazole (OME) (50 μM) were used as positive controls. The results were obtained from three independent experiments. The figures are the means ± standard deviations (SD) of fold change relative to solvent control. Fold change between 0.9 and 0.5 (light blue) or less than 0.5 (dark blue) depicts gene down-regulation whereas fold change between 1.0 to 2.5 (white), 2.6 to 8 (light red) or greater than 8 (dark red) depicts gene up-regulation. * p < 0.05, ** p < 0.01, *** p < 0.001 after one-way ANOVA followed by Dunnett’s post hoc testsAHRSLC22A1CYP1A1GSTM1ABCB1
Genes (20): SLCO1B1, CYP2C19, CYP3A5, CYP2B6, ABCC2, ABCC3, UGT1A1, SLC22A3, SLCO1A2, SULT1E1, UGT1A9, SULT1A1, CYP2C9, NAT1, NAT2, UGT2B4, CYP3A4, ABCG2, CYP1A2, NR1I2

Column: toxins-09-00212.nxml--Unnamed_12
Genes (5): ABCB1, GSTM1, CYP1A1, SLC22A1, AHR
